Paper: PMC7792044
Source: Rummagene, which extracts columns of genes from supplementary tables. Genes are given as human symbols even where the study used another organism, and not in the table's order.

Column: 13023_2020_Article_1632.nxml--Case_no
Caption: detailed information on the enrolled patients of the control group is summarized in Table **2**  Clinical characteristics of the patients in control groupC1C2C3C4C5C6C7C8C9C10C11C12C13C14C15C16C17C18C19C20C21C22C23C24C25C26C27C28C29C30C31C32C33C34C35C36
Genes (19): NUCLEOLIN, C2, CKLF, TBL1XR1, C9, MIEN1, C3, C5, POLR3H, BBS9, PLAC8, C12orf57, SUPT20H, CD82, C7, POLR3G, C4A, POLR3F, C6
